Paper: PMC11097959
Gene lists read by software from the paper's tables and supplementary files (Rummagene). Names were converted to human gene symbols, whatever the organism studied; row order is not kept.

Column: fneur-15-1386730.nxml-Table_3-Unnamed_5
Genes (12): CDKL5, CHRNA2, CTSD, EPM2A, MFSD8, PIGA, PIGO, PNKP, SCARB2, SCN1A, SLC13A5, WWOX

Column: fneur-15-1386730.nxml-Table_4-Gene; Table_3.XLSX-Sheet1-Gene
Genes (45): ANK2, ARX, CACNA1A, CACNA1C, CDKL5, CHD2, CHRNA2, CHRNA4, CTSD, DSC2, DSG2, EPM2A, GABRB2, GOSR2, GRIN2B, JUP, KCNE1, KCNJ8, KCNQ1, LMNA, MFSD8, NRXN1, PIGA, PIGO, PIGV, PNKP, POLG, RANGRF, RYR2, SCARB2, SCN10A, SCN1A, SCN2A, SCN2B, SCN5A, SLC13A5, SLC25A22, SNTA1, TBC1D24, TGFB3, TPP1, TRDN, TRPM4, TTN, WWOX

Column: fneur-15-1386730.nxml-Table_5-Gene
Genes (12): CACNA1A, CDKL5, DSG2, EPM2A, GRIN2B, KCNE1, MFSD8, RYR2, SCN10A, SCN1A, SCN2A, SCN5A

Column: Table_1.docx-1-Epilepsy_genes
Genes (8): CACNA1A, CDKL5, DSG2, EPM2A, GRIN2B, MFSD8, RYR2, SCN2A
